Paper: PMC11419974
Gene lists read by software from the paper's tables and supplementary files (Rummagene). Names were converted to human gene symbols, whatever the organism studied; row order is not kept.

Column: DataSheet1.CSV--gene_ids; DataSheet1.CSV--gene_names
Genes (45): ADAMTSL1 ARHGAP42 ATP1A2 BLTP1 C2orf76 CA12 CYLC2 DPP6 ERLIN1 FHIT FRMD4A IL1R1 INSR IQGAP2 ITGA11 KCNH7 LINGO2 LOXHD1 LRFN2 MAP1B MEX3A NAALADL2 NPFFR1 OPCML PCGF5 PCSK5 PDE4B PIAS1 PKD1L2 PLPP3 PLSCR5 PTPRD PTPRN2 ROR2 SASH1 SH3RF1 SMARCD3 SPPL3 STXBP4 SVOP SYDE2 TTC24 USPL1 WSCD2 ZNF385D
